Gene lists read by software from the paper's tables and supplementary files (Rummagene). Names were converted to human gene symbols, whatever the organism studied; row order is not kept.

Genes (110): ABCA8 ABCC9 ACKR1 ADCY2 ADCYAP1 ADGRB3 ADH1B AKT3 ANGPTL1 ANKRD65 AOC3 AOX1 ARHGAP24 ARMCX1 BCHE BEND5 BEX4 CADM3 CAVIN2 CCDC178 CD300LB CDO1 CHST7 CNRIP1 CPE CPEB1 CRTAC1 CSRP1 CYP7B1 CYS1 CYYR1 DEPP1 DMD DTNA ELOVL4 EML1 EPHA5 ERLEC1 FABP4 FAM107A FAM110D FAM13C FBLN5 FLRT2 FXYD1 GPR146 GPR88 GREM1 GRID1 GSPT2 HSPB6 HSPB8 IGSF21 IL6ST JAM2 KCNAB1 KCNJ8 KCNT2 LPAR1 LRFN5 LTC4S MAMDC2 MGP MID2 NDN NEXMIF NUDT11 PABPC5 PACRG PCBP3 PDGFRL PEA15 PHYHIPL PKIG PKNOX2 PRKAR2B PRKG1 PTPN5 RADIL RAI2 RAMP2 RAMP3 RASIP1 RERG RNF13 RNF180 RUNDC3B SCN7A SEC62 SELP SFRP1 SGCE SLC22A17 SLC8A3 SLCO2A1 SRPX STEAP4 STUM SV2A SV2B TACR1 TDRP TLL1 TMEM132C TPO TUSC3 TXNDC15 VIPR2 YPEL5 ZFP92
Column: 12935_2021_1968_MOESM3_ESM.xlsx-Annotation-hits
Caption: oncogenes involved in cell proliferation and metastasis, such as BRCA1, CCNA2, CCNB1, CDC25A, PCNA, DDX**3**  Additional file 3. Genes negatively correlated with hnRNPA2B1 expression

Genes (111): ABCA8 ABCC9 ACKR1 ADCY2 ADCYAP1 ADGRB3 ADH1B AKT3 ANGPTL1 ANKRD65 AOC3 AOX1 ARHGAP24 ARMCX1 BCHE BEND5 BEX4 C14orf132 CADM3 CAVIN2 CCDC178 CD300LB CDO1 CHST7 CNRIP1 CPE CPEB1 CRTAC1 CSRP1 CYP7B1 CYS1 CYYR1 DEPP1 DMD DTNA ELOVL4 EML1 EPHA5 ERLEC1 FABP4 FAM107A FAM110D FAM13C FBLN5 FLRT2 FXYD1 GPR146 GPR88 GREM1 GRID1 GSPT2 HSPB6 HSPB8 IGSF21 IL6ST JAM2 KCNAB1 KCNJ8 KCNT2 LPAR1 LRFN5 LTC4S MAMDC2 MGP MID2 NDN NEXMIF NUDT11 PABPC5 PACRG PCBP3 PDGFRL PEA15 PHYHIPL PKIG PKNOX2 PRKAR2B PRKG1 PTPN5 RADIL RAI2 RAMP2 RAMP3 RASIP1 RERG RNF13 RNF180 RUNDC3B SCN7A SEC62 SELP SFRP1 SGCE SLC22A17 SLC8A3 SLCO2A1 SRPX STEAP4 STUM SV2A SV2B TACR1 TDRP TLL1 TMEM132C TPO TUSC3 TXNDC15 VIPR2 YPEL5 ZFP92
Column: 12935_2021_1968_MOESM3_ESM.xlsx-Annotation-Gene_Symbol
Caption: oncogenes involved in cell proliferation and metastasis, such as BRCA1, CCNA2, CCNB1, CDC25A, PCNA, DDX**3**  Additional file 3. Genes negatively correlated with hnRNPA2B1 expression

Genes (288): AARS2 ABCB10 ACAD8 ACIN1 ACYP1 ANLN ARGLU1 ARHGAP19 ASPM ATAD5 ATG16L1 ATP5MC3 BORA BRCA1 BRCC3 CACTIN CARMIL1 CATSPER2 CBX3 CCAR1 CCDC150 CCDC18 CCNA2 CCNB1 CCNF CDAN1 CDC25A CDCA2 CDCA3 CENPE CENPF CEP152 CEP78 CEP83 CEP85 CHAF1A CHCHD3 CLUH CNNM4 CNOT1 COA7 COASY COPS7B COQ3 CPSF4 CSTF3 CTR9 DAZAP1 DBF4B DDX39B DDX51 DEPDC1B DFFB DHODH DHX9 DIAPH3 DIS3 DIS3L2 DKC1 DLD DLGAP5 DNAJC11 DNAJC2 DNMT1 DOT1L DTL E2F2 E2F4 E2F7 EDC4 EFTUD2 ELP1 EME2 ENOPH1 ETFA EWSR1 EXO1 EXOSC3 EZH2 FANCA FANCC FANCD2 FANCI FASTKD1 FASTKD4 GAR1 GATC GGCT GINS2 GINS3 GPATCH8 GSTCD GTF3C3 H2AC15 H2AC4 H2AZ1 H4C2 HAUS6 HCFC1 HIC2 HNRNPA3 HNRNPD HNRNPH1 HNRNPH3 HNRNPK HNRNPM HNRNPU HSPD1 IARS2 ILF3 ILKAP IMMT INCENP ING5 IQGAP3 KAT2A KDM1A KHDRBS1 KIF14 KIF15 KIF18B KIF4A KLHL17 KNSTRN KNTC1 KPNB1 LARS2 LCTL LIG1 LMNB2 LRPPRC LUC7L2 MARS2 MCM3 MCM3AP MCM4 MCM5 MDN1 MELK METAP1 METTL2B MKI67 MMS22L MRM1 MRPL16 MRPS25 MRPS5 MRRF MTHFD1 MTX2 MYO19 MZT1 NAA25 NASP NCAPD3 NCAPG2 NDC1 NEIL3 NEK2 NMT1 NOP2 NPEPPS NSD2 NSDHL NSUN6 NUCLEOLIN NUP205 NUP42 NUP58 NUSAP1 ORC1 ORC2 PAK1IP1 PASK PAXBP1 PAXIP1 PBK PCNA PDF PDP2 PGAM5 PHB1 PHF19 PIDD1 PIF1 PLEKHA8 PLEKHH1 PLK4 PMPCA PMS1 POLA2 POLD1 POLE PPIG PRP4K PSMC1 PSMC3IP PSMG4 PSPC1 PTBP1 PTCD3 PUS1 RAD54L RAN RANBP1 RBM10 RBM14 RBM15 RBM25 RBM26 RBM28 RBM33 RCC1 RDM1 RECQL4 RELCH RFFL RIOK1 RREB1 RTTN SAFB SCAF4 SDHB SF1 SF3B3 SFPQ SLC25A22 SLF1 SLIRP SMARCAD1 SMC2 SNRNP70 SNRPA SPAG5 SRRM1 SRRT SRSF1 SRSF2 SRSF4 SRSF7 STARD7 SUGP2 SUPT16H SUZ12 TADA2A TAF15 TAF5 TAF5L TBC1D3F TCERG1 TCOF1 TDP1 TFDP1 TGDS THAP3 THOC1 TMEM170A TNPO2 TNPO3 TONSL TPP2 TRA2A TSEN2 TTLL4 TUBGCP4 TWNK U2AF1 UBE2T UHRF1 UPF3A UPF3B USP24 WDHD1 WDR12 WDR4 WDR62 WDR75 XPO1 XPO4 XRCC2 XRCC3 ZC3H14 ZGRF1 ZNF169 ZNF276 ZNF692 ZNF789 ZWILCH
Column: 12935_2021_1968_MOESM4_ESM.xlsx-Annotation-Col1
Caption: genes, such as RERG and SRPX showed negative correlation with hnRNPA2B1 expression (Additional file **4**)  Additional file 4. Genes positively correlated with hnRNPA2B1 expression

Genes (289): AARS2 ABCB10 ACAD8 ACIN1 ACYP1 ANLN ARGLU1 ARHGAP19 ASPM ATAD5 ATG16L1 ATP5MC3 BORA BRCA1 BRCC3 C21orf58 CACTIN CARMIL1 CATSPER2 CBX3 CCAR1 CCDC150 CCDC18 CCNA2 CCNB1 CCNF CDAN1 CDC25A CDCA2 CDCA3 CENPE CENPF CEP152 CEP78 CEP83 CEP85 CHAF1A CHCHD3 CLUH CNNM4 CNOT1 COA7 COASY COPS7B COQ3 CPSF4 CSTF3 CTR9 DAZAP1 DBF4B DDX39B DDX51 DEPDC1B DFFB DHODH DHX9 DIAPH3 DIS3 DIS3L2 DKC1 DLD DLGAP5 DNAJC11 DNAJC2 DNMT1 DOT1L DTL E2F2 E2F4 E2F7 EDC4 EFTUD2 ELP1 EME2 ENOPH1 ETFA EWSR1 EXO1 EXOSC3 EZH2 FANCA FANCC FANCD2 FANCI FASTKD1 FASTKD4 GAR1 GATC GGCT GINS2 GINS3 GPATCH8 GSTCD GTF3C3 H2AC15 H2AC4 H2AZ1 H4C2 HAUS6 HCFC1 HIC2 HNRNPA3 HNRNPD HNRNPH1 HNRNPH3 HNRNPK HNRNPM HNRNPU HSPD1 IARS2 ILF3 ILKAP IMMT INCENP ING5 IQGAP3 KAT2A KDM1A KHDRBS1 KIF14 KIF15 KIF18B KIF4A KLHL17 KNSTRN KNTC1 KPNB1 LARS2 LCTL LIG1 LMNB2 LRPPRC LUC7L2 MARS2 MCM3 MCM3AP MCM4 MCM5 MDN1 MELK METAP1 METTL2B MKI67 MMS22L MRM1 MRPL16 MRPS25 MRPS5 MRRF MTHFD1 MTX2 MYO19 MZT1 NAA25 NASP NCAPD3 NCAPG2 NDC1 NEIL3 NEK2 NMT1 NOP2 NPEPPS NSD2 NSDHL NSUN6 NUCLEOLIN NUP205 NUP42 NUP58 NUSAP1 ORC1 ORC2 PAK1IP1 PASK PAXBP1 PAXIP1 PBK PCNA PDF PDP2 PGAM5 PHB1 PHF19 PIDD1 PIF1 PLEKHA8 PLEKHH1 PLK4 PMPCA PMS1 POLA2 POLD1 POLE PPIG PRP4K PSMC1 PSMC3IP PSMG4 PSPC1 PTBP1 PTCD3 PUS1 RAD54L RAN RANBP1 RBM10 RBM14 RBM15 RBM25 RBM26 RBM28 RBM33 RCC1 RDM1 RECQL4 RELCH RFFL RIOK1 RREB1 RTTN SAFB SCAF4 SDHB SF1 SF3B3 SFPQ SLC25A22 SLF1 SLIRP SMARCAD1 SMC2 SNRNP70 SNRPA SPAG5 SRRM1 SRRT SRSF1 SRSF2 SRSF4 SRSF7 STARD7 SUGP2 SUPT16H SUZ12 TADA2A TAF15 TAF5 TAF5L TBC1D3F TCERG1 TCOF1 TDP1 TFDP1 TGDS THAP3 THOC1 TMEM170A TNPO2 TNPO3 TONSL TPP2 TRA2A TSEN2 TTLL4 TUBGCP4 TWNK U2AF1 UBE2T UHRF1 UPF3A UPF3B USP24 WDHD1 WDR12 WDR4 WDR62 WDR75 XPO1 XPO4 XRCC2 XRCC3 ZC3H14 ZGRF1 ZNF169 ZNF276 ZNF692 ZNF789 ZWILCH
Column: 12935_2021_1968_MOESM4_ESM.xlsx-Annotation-Gene_Symbol
Caption: genes, such as RERG and SRPX showed negative correlation with hnRNPA2B1 expression (Additional file **4**)  Additional file 4. Genes positively correlated with hnRNPA2B1 expression

Paper: PMC8161968
